Paper: PMC3076323 (part 1 of 2)
Gene lists read by software from the paper's tables and supplementary files (Rummagene). Names were converted to human gene symbols, whatever the organism studied; row order is not kept.

Column: pone.0018064.s016.xls-let-7_targets_TargetScan_5_0-Unnamed_1
Caption: (XLS)  Click here for additional data file
Genes (770): AAK1, ABCB9, ABCC5, ABL2, ACSL6, ACTR10, ACVR1B, ACVR1C, ACVR2A, ACVR2B, ADAMTS1, ADAMTS5, ADAMTS6, ADAMTS8, ADCY9, ADIPOR2, ADRB1, ADRB2, ADRB3, AEN, AFDN, AFF2, AGO1, AGO3, AGO4, AHCTF1, AKAP5, AKAP6, AKT2, ALKBH1, ALPK3, AMT, ANGPTL2, ANKFY1, ANKRD28, ANKRD46, ANKRD49, ANKRD52, AP1S1, APBB3, APC2, ARHGAP20, ARHGAP28, ARHGEF15, ARID3A, ARID3B, ARK2C, ARL4D, ARL5A, ARPP19, ARRDC4, ATG16L1, ATG4B, ATOSB, ATP2B4, ATP7B, ATP8B4, ATPAF1, B3GAT1, B3GAT3, BACE2, BACH1, BAHD1, BCAP29, BCAT1, BCL2L1, BCL7A, BEND4, BIN3, BLOC1S5, BLOC1S6, BNC2, BRD3, BRF2, BSN, BTBD3, BTBD9, BTF3L4, BTG2, BZW2, C3orf52, C8orf58, C9orf40, CACFD1, CACNA1D, CACNA1E, CACNA1I, CACNG4, CALM1, CALN1, CALU, CANT1, CAP1, CAPN3, CASKIN1, CASP3, CBFA2T3, CBL, CBX2, CCDC93, CCL7, CCND1, CCND2, CCNF, CCNJ, CCNJL, CCR7, CCSAP, CD200R1, CD86, CDC14B, CDC25A, CDC34, CDC42SE1, CDCA8, CDKN1A, CDV3, CDYL, CEBPD, CEMIP2, CEP120, CEP135, CEP164, CEP20, CERCAM, CGNL1, CHD4, CHD7, CHIC1, CHST3, CLASP2, CLCN5, CLDN12, CNOT2, CNOT6L, CNTRL, COIL, COL15A1, COL1A1, COL1A2, COL24A1, COL3A1, COL4A1, COL4A2, COL4A5, COL4A6, COL5A2, COL9A3, CPA4, CPD, CPEB1, CPEB2, CPEB3, CPEB4, CPM, CPSF4, CRB2, CRCT1, CREM, CRTAP, CRY2, CTHRC1, CTNS, CTSC, CYP19A1, CYP46A1, CYTH3, DAGLA, DAPK1, DCUN1D2, DCUN1D3, DDI2, DDN, DDX19A, DDX19B, DENND11, DHX57, DIAPH2, DICER1, DKK3, DLC1, DLGAP4, DLST, DMD, DMP1, DNA2, DNAAF9, DNAJB9, DNAJC1, DNAL1, DOCK3, DOT1L, DPF2, DPP3, DPYSL3, DTX2, DTX4, DUSP1, DUSP16, DUSP4, DUSP9, DVL3, DYRK1A, DYRK2, DZIP1, E2F2, E2F5, E2F6, EDA, EDN1, EEA1, EEF2K, EFHD2, EGLN2, EGR3, EIF2S2, EIF4G2, ELF4, ELOVL4, ELP1, EOGT, EPB41, EPHA4, ERCC4, ERCC6, ERO1A, ETNK1, ETNK2, EZH1, EZH2, FAM135A, FAM234B, FAM43A, FARP1, FAS, FASLG, FAXC, FBXL12, FBXL19, FBXO45, FGD6, FGF11, FGF5, FHIP2B, FIGN, FNDC3A, FNDC3B, FNIP1, FOXP1, FRAS1, FREM2, FRMD4B, FRS2, FZD4, GAB2, GABBR2, GABPA, GABRA6, GALC, GALE, GALNT1, GALNT15, GALNT2, GALNT4, GAN, GAS7, GATM, GCNT4, GDAP2, GDPD1, GEMIN7, GGA3, GHR, GIPC1, GJC1, GLRX, GNAL, GNG5, GNPTAB, GNS, GOLGA4, GOLGA7, GOLT1B, GOPC, GPATCH3, GPR137, GPR26, GREB1, GRIK2, GRIN3A, GRK3, GRPEL2, GTF2I, GXYLT1, GYG2, HABP4, HAND1, HAS2, HDLBP, HECTD4, HIC1, HIC2, HIF1AN, HIF3A, HIPK2, HK2, HLF, HMGA1, HMGA2, HOOK1, HOXA9, HOXC11, HOXD1, HS2ST1, HTR1E, HTR4, ICMT, ICOS, IGDCC3, IGDCC4, IGF1, IGF1R, IGF2BP1, IGF2BP2, IGF2BP3, IGSF1, IKBKE, IKZF2, IL10, IL13, INPP5A, INSR, INTS2, INTS6L, IPO9, IQCB1, IRS2, ITGB3, ITGB8, KATNAL1, KATNBL1, KCMF1, KCNA6, KCNC1, KCNC4, KCNJ11, KCTD10, KCTD16, KCTD17, KCTD21, KIAA0930, KIAA1549, KIF21B, KLF9, KLHDC8B, KLHL24, KLHL31, KLHL6, KPNA1, KREMEN1, L2HGDH, LAMP2, LBR, LCOR, LCORL, LDB3, LGR4, LIMD1, LIMD2, LIN28A, LIN28B, LINGO1, LIPH, LMX1A, LOXL3, LOXL4, LPGAT1, LRFN4, LRIG1, LRIG2, LRIG3, LRRC20, LSM11, LTN1, LUC7L3, LY75, MAN2A2, MAP3K1, MAP3K3, MAP4K3, MAP4K4, MAPK11, MAPK1IP1L, MAPK6, MARS2, MASP1, MDFI, MECP2, MEF2D, MEGF11, MEIS2, MEIS3, MFAP3L, MGA, MGAT4A, MGLL, MIB1, MIEF1, MLLT10, MMP11, MNT, MOB3B, MOB4, MON2, MRS2, MTMR12, MTMR3, MTPN, MTUS1, MVB12B, MXD1, MYCBP, MYCL, MYCN, MYO1F, MYO5B, MYRIP, NAA30, NAGA, NAP1L1, NAPEPLD, NDST2, NEFM, NEK3, NGF, NID2, NIPA1, NIPAL4, NKAPD1, NKD1, NKIRAS2, NLK, NME4, NME6, NNT, NOVA1, NPEPL1, NPHP3, NRAS, NRK, NRTN, NTN1, NTRK3, NUMBL, NXT2, NYNRIN, OLR1, ONECUT2, OPRM1, OSBPL3, OSMR, OTUD3, P2RX1, P4HA2, PACS2, PAG1, PAK1, PALD1, PANX2, PAPPA, PARD6B, PARM1, PBX2, PBX3, PCDH19, PCGF3, PCYT1B, PDGFB, PDP2, PDPR, PEG10, PEX11B, PGM2L1, PGRMC1, PHACTR2, PHC3, PHF8, PIGA, PKN2, PLA2G15, PLA2G3, PLAGL2, PLD3, PLEKHG6, PLEKHH1, PLEKHO1, PLPP6, PLXNA4, PLXND1, PMAIP1, PNKD, POGLUT1, POGZ, POLL, POLR2D, POLR3D, POU2F2, PPARA, PPARGC1A, PPARGC1B, PPP1R12B, PPP1R15B, PPP1R16B, PPTC7, PRDM1, PRKAA2, PRKAB2, PRMT2IP, PRPF38B, PRRX1, PRSS22, PRTG, PTAR1, PTPRD, PTPRO, PTPRU, PUDP, PURB, PXDN, PXT1, PYGO2, RAB11FIP4, RAB15, RAB22A, RAB40C, RAG1, RALB, RALGPS1, RAMAC, RANBP2, RASGRP1, RASL10B, RB1, RBFOX1, RBFOX2, RBM38, RCN1, RDH10, RDX, REEP1, RFX6, RGS16, RGS6, RICTOR, RIMS3, RIOK3, RNF38, RNF44, RNF5, RNF7, RORC, RPS6KA3, RPUSD3, RRM2, RRP1B, RSPO2, RUFY3, SAMD12, SBK1, SCD, SCN11A, SCN4B, SCN5A, SCUBE3, SCYL3, SEC14L1, SEC14L5, SEC24C, SEC31B, SEMA4C, SEMA4F, SEMA4G, SENP2, SENP5, SFT2D3, SGCD, SH2B3, SH3RF3, SIM2, SIRAL2, SLAMF6, SLC12A9, SLC16A10, SLC16A14, SLC16A9, SLC1A4, SLC25A18, SLC25A24, SLC25A27, SLC2A12, SLC30A4, SLC30A7, SLC31A1, SLC35D2, SLC45A4, SLC4A4, SLC5A6, SLC5A9, SLC66A1, SLC6A1, SLC8A2, SLC9A9, SLCO5A1, SLF2, SMAD2, SMAP2, SMARCAD1, SMARCC1, SMC1A, SMCR8, SMIM3, SMUG1, SNAP23, SNN, SNX1, SNX16, SNX30, SNX6, SOCS4, SOST, SOWAHA, SOX13, SP8, SPATA2, SPEG, SPIRE1, SPRYD4, SPTBN4, SREK1, SREK1IP1, SRGAP3, SSH1, ST8SIA1, STAB2, STARD13, STARD3NL, STEAP3, STIMATE, STK24, STK40, STRBP, STX17, STX3, STXBP5, SUCLG2, SULF1, SURF4, SWT1, SYT1, SYT11, SYT7, TAB2, TAF9B, TARBP2, TASOR, TBKBP1, TBX5, TEAD3, TECPR2, TEX261, TGDS, TGFBR1, THBS1, THOC2, THRSP, TIMM17B, TLNRD1, TMC7, TMED5, TMEM121B, TMEM143, TMEM234, TMEM26, TMEM65, TMPRSS2, TNFAIP3, TNFRSF1B, TNFSF9, TOB2, TP53, TPP1, TRABD, TRANK1, TRAPPC1, TRHDE, TRIB1, TRIB2, TRIM67, TRIOBP, TRPM6, TSC1, TSC22D2, TSPAN2, TTC31, TTL, TTLL4, TUSC2, TXLNA, UBE2G2, UBFD1, UBXN4, UFM1, UGGT1, UHRF1, UHRF2, ULK2, UNC5A, USP21, USP24, USP32, USP38, USP44, USP47, USP6, UTP15, UTRN, VANGL2, VASH2, VAV3, VCF1, VGLL3, VPS26B, VSNL1, WARS2, WASL, WDR37, WIPI2, WNT1, XK, XKR8, XYLT1, YAF2, YBX2, YOD1, YPEL2, YTHDF3, ZBTB39, ZBTB5, ZC3H3, ZCCHC3, ZFYVE16, ZFYVE26, ZNF200, ZNF275, ZNF280B, ZNF282, ZNF354A, ZNF473, ZNF512B, ZNF516, ZNF566, ZNF583, ZNF644, ZNF689, ZNF697, ZNF710, ZNF740, ZNF784, ZPLD1, ZSWIM5

Column: pone.0018064.s016.xls-MYCN_targets_Marson_GSE6007-Unnamed_1
Caption: (XLS)  Click here for additional data file
Genes (580): AATF, ABCE1, ABCF1, ABCF3, ACVR2B, ADAT1, ADSL, AEN, AFG2A, AGPAT5, AGTRAP, AHCTF1, AHCY, AIMP2, AK2, AKTIP, ALDH18A1, ALG13, ALYREF, AMPD2, ANKRD49, APEX1, ARPC5L, ASNS, ASRGL1, ATAD3B, ATP5MC1, ATPAF2, B3GALNT2, BANF1, BCAS2, BCAT2, BCLAF1, BID, BMP7, BOLA2, BRAT1, BRIX1, BTBD1, BUB1, BUB1B, BUB3, BZW2, C1QBP, C9orf50, CAD, CBX3, CBX5, CCDC86, CCNC, CCNE1, CCNE2, CCNF, CCT3, CCT4, CCT6A, CCT8, CD24, CDC20, CDC27, CDC6, CDC7, CDCA4, CDCA7, CDCA7L, CDH1, CDH3, CDK12, CDK4, CDT1, CEBPZ, CENPQ, CEP68, CEP95, CFAP298, CHAF1B, CHCHD4, CHEK1, CIP2A, CIPC, CKS2, CLCN3, CLNS1A, CNBP, COMTD1, COQ4, COX15, CPLX1, CRYZ, CSNK2A1, CTPS1, DDX18, DDX21, DDX27, DDX39A, DDX49, DEK, DENR, DHODH, DHX15, DIMT1, DIS3, DIXDC1, DNA2, DNAJA3, DNMT1, DNPH1, DONSON, DTL, DTYMK, DUT, DYRK3, E2F1, EARS2, EBNA1BP2, ECD, ECT2, EEF1B2, EEF1D, EEF1E1, EEF1G, EEFSEC, EFTUD2, EIF2S1, EIF3I, EIF3J, ELOVL4, ELP2, EMG1, EPCAM, ERH, ERI3, ESPN, EWSR1, EXOSC1, EXOSC10, EXOSC5, FANCI, FARSB, FASTKD2, FASTKD4, FBL, FEN1, FIGNL1, FIP1L1, FKBP3, FKBP4, FKTN, FLCN, FMC1, FOSL1, FSAF1, FTSJ3, FUBP1, FUS, FUT9, FXN, G6PC3, GADD45GIP1, GAR1, GART, GATB, GDAP1, GFER, GID4, GJB3, GLRX3, GMNN, GNL3, GNPNAT1, GORASP1, GOT2, GPATCH4, GPR84, GPT2, GRWD1, GSPT1, GSR, GSTO1, GSTT2, GTF2F2, GTF3A, GTPBP4, GTPBP6, HARS2, HAT1, HAUS1, HAUS8, HDAC2, HDGF, HELLS, HIKESHI, HMGA1, HMGN1, HNRNPA1, HNRNPAB, HNRNPU, HOOK2, HSPA14, HSPA4, HSPA9, HSPD1, HSPE1, HSPH1, IARS1, IDI1, IFRD2, IGSF9, ILF3, IMMP2L, IMMT, IMP4, IMPA2, IMPDH2, INCENP, IPO5, IRAK1BP1, ISYNA1, ITGB3BP, ITSN1, IVNS1ABP, JRK, KAT2A, KCNK1, KLF9, KPNB1, KRTCAP3, L2HGDH, L3HYPDH, LACTB2, LDHA, LDHB, LIG1, LIG3, LRRC40, LSM2, LSM4, MACROD1, MAF1, MAN1A2, MAP2K7, MAP4, MAPK6, MARCKSL1, MBD3, MCM2, MCM3, MCM4, MCM5, MCM6, MCM7, MDN1, ME2, MECR, MED21, METTL1, METTL13, METTL21A, METTL9, MGME1, MIF, MIX23, MLLT10, MND1, MRE11, MRPL12, MRPL15, MRPL18, MRPL3, MRPL30, MRPL49, MRPL52, MRPS15, MRPS28, MRPS5, MRPS9, MSH6, MTHFD1, MTHFD2, MYBBP1A, MYCBP, MYCL, MYCN, MYO5A, NAA15, NASP, NCAPG2, NCBP2, NDUFAB1, NHP2, NIFK, NIPSNAP1, NIT2, NKX2-3, NLE1, NMD3, NME1, NME4, NMNAT1, NMT2, NNT, NOA1, NOC4L, NOL12, NOL6, NOLC1, NOP10, NOP16, NOP56, NOP58, NOPCHAP1, NPM1, NR1D2, NSUN2, NUBP1, NUCKS1, NUCLEOLIN, NUP107, NUP133, NUP188, NUP54, NUP62, NUP85, NUTF2, ODF2, OPTC, PAICS, PARK7, PARP1, PARP16, PAXIP1, PCNA, PDGFC, PDK1, PDXP, PHB1, PHB2, PHIP, PHTF2, PIDD1, PIGB, PITRM1, PLK4, PMF1, POGLUT2, POLA1, POLA2, POLE, POLE4, POLI, POLR1A, POLR1C, POLR2F, POLR3E, POLR3H, POMT1, POU3F1, PPA1, PPAN, PPIF, PPP1R14B, PRDX1, PRDX2, PRDX4, PREPL, PRIM2, PRKCI, PRMT5, PRMT7, PRPF31, PRPS1, PSEN1, PSMD4, PSME3, PSMG2, PSRC1, PTBP1, PTDSS2, PTGES2, PUS1, PWP1, PYCR1, QTRT1, QTRT2, RABGGTB, RABL6, RAD23A, RAD51AP1, RAN, RANBP9, RANGRF, RASL11B, RBL1, RBM14, RCC1, RCC2, REPIN1, RFC1, RFC3, RFC4, RFC5, RIC8A, RIDA, RIOK2, RIOX2, RNPS1, ROM1, RPA2, RPF2, RPL11, RPL12, RPL13A, RPL14, RPL17, RPL18, RPL23, RPL30, RPL31, RPL35, RPL39L, RPRD1A, RPS18, RPS24, RPS8, RRM1, RRM2, RRP15, RRP1B, RRP9, RSL1D1, RTCB, RUVBL2, SART3, SCRN2, SEH1L, SERBP1, SET, SETD4, SETD6, SFXN1, SGO1, SHMT1, SIVA1, SLBP, SLC12A8, SLC16A1, SLC19A1, SLC25A13, SLC25A15, SLC25A26, SLC27A2, SLC29A2, SLC35H1, SLC7A5, SLC9A8, SLIRP, SMPDL3B, SMYD2, SMYD5, SNRPA, SNRPD1, SNX5, SOCS4, SOS1, SOX2, SPAG5, SPRED2, SRM, SRRM1, SRSF1, SRSF2, SRSF3, SRSF7, SSBP1, SSR4, SSRP1, STAM2, STMN1, STOML2, STX8, SUCLG2, SUGP2, SUV39H2, SUZ12, SVIL, SYNJ2, TAF11, TAF1D, TAMM41, TBC1D14, TCERG1, TCF3, TCOF1, TDP2, TERT, TEX10, TFAP2C, TFAP4, TFB1M, TFB2M, TFCP2L1, TFPT, TFRC, THAP2, THNSL1, THOC1, TIAL1, TIMM13, TIMM50, TIMM8A, TIMM9, TIPIN, TMEM106C, TMEM87A, TMPO, TOM1L1, TOMM20, TOMM40, TOMM70, TOP2A, TPI1, TPX2, TRAPPC6A, TRIM28, TRIM37, TRIP13, TRIT1, TRMT1, TRMT10C, TRNT1, TRUB2, TSLIG1, TSR1, TSR2, TST, TTC27, TXN2, TXNRD1, TXNRD2, TYRO3, UBA2, UBE2I, UBE3A, UBE3C, UCK2, UGT8, UHRF1, UNG, USP1, USP14, USP39, USP42, UTP18, VAC14, VARS1, VRK1, WDHD1, WDR36, WDR6, WDR75, WDR77, WEE1, XRCC4, XRCC5, XRCC6, YBX3, YPEL1, YRDC, ZC3H8, ZCCHC3, ZDHHC12, ZFP1, ZMYND19, ZNF106, ZNF428, ZNF566, ZNF7, ZNRD2, ZNRF2, ZWILCH

Column: pone.0018064.s008.xls-Supplementary_Table_2-Unnamed_1
Caption: C5-specific gene (AOCS p<0.0001; TCGA p<0.0001; NCI p<0.0001, two sided Mann-Whitney test; Figure 2A, **Table S2**)  Genes significantly upregulated in C5 subtype. (XLS)  Click here for additional data file
Genes (175): ACVR2B, ADAMTS3, ADAMTS9, AMN1, ANKRD45, ARNT2, ASTN1, ATP1A2, BAMBI, BEND5, BEX1, BMP7, C1orf226, CACNA2D2, CAPN6, CAPSL, CBX2, CCDC181, CCDC77, CCND2, CDH18, CDH2, CDH3, CDO1, CENPV, CFAP126, CFAP91, CLUL1, CNKSR3, COL2A1, COL4A5, COL4A6, COL9A2, COL9A3, COLEC11, CRISPLD1, CUX2, CYP2C8, CYTL1, DACH1, DDX25, DENND5B, DNAI7, DNALI1, DNMT3A, DPP10, DTNA, ECRG4, EDN3, EFNA4, EFNB3, EFS, EMX2, EYA4, FAM117B, FAM161A, FAM169A, FBN2, FBN3, FGFR1, FIGN, FKBP1B, FLRT3, FRAS1, FREM2, FXYD6, FZD10, FZD2, FZD3, FZD5, GDF11, GPC3, HMGA2, IFT81, IGF1R, IGF2BP2, IGSF9, IL11RA, IL17RD, ITM2C, KCNN3, KIF1A, KIF5C, KLHL23, LAMA1, LGR5, LGSN, LHX1, LIN28B, LMO3, LRATD1, LRP4, LRP6, LRRN1, MAP2, MEST, MEX3A, MFAP2, MLLT11, MSX1, MYCN, NANOS1, NCAM1, NEDD9, NELL1, NETO2, NINL, NLRP1, NOVA1, NREP, NTF3, PAX2, PCDHB2, PCP4, PEG3, PGM5, PHC1, PKIA, PLCB4, PLEKHG4B, PNMA8A, PRKAA2, PRTFDC1, PRTG, PWWP3B, RHOBTB1, RNFT2, SALL1, SALL2, SBK1, SCG5, SCUBE3, SEMA6A, SERPINB5, SINHCAF, SIX1, SLC6A13, SLC6A16, SOBP, SOX11, SPATA17, SPRY2, SRSF12, ST6GALNAC3, ST8SIA2, SULT1C4, SV2C, SYT11, TCEAL2, TCF7L1, TET1, TMEFF1, TMEM108, TMEM178A, TMEM98, TMSB15A, TMSB15B, TNNI1, TOX, TRO, TSPAN8, TUBB2B, UCHL1, USP44, VANGL2, WASF1, WIPF3, WLS, WNK3, ZFP42, ZIC1, ZNF423, ZNF605, ZNF711, ZNF850

Column: pone.0018064.s015.xls-C1_signature_genes-geneSymbol
Caption: HMGA2 and other oncofetal proteins in a large proportion of C5 tumours (Figure 4, **Table S9**)  (XLS)  Click here for additional data file
Genes (425): ABCA8, ACKR3, ACSL1, ACTA2, ACTG2, ADAM12, ADAMTS12, ADARB1, ADGRF5, ADGRG2, ADGRL4, ADH1B, ADIPOQ, ADRA2A, AEBP1, AHNAK2, ALDH1A3, ALDH1L2, ALOX5, ALPK2, ANGPTL2, ANOS1, ANTXR1, ANTXR2, AOC3, AQP1, ASPN, BASP1, BCHE, BGN, BHLHE40, BNC2, C1QTNF3, C1QTNF6, C1R, C1S, C3, C5AR1, C5orf46, CA2, CALB2, CALD1, CAVIN1, CAVIN3, CCDC80, CCL11, CCN1, CCN2, CCN4, CD163, CD36, CD93, CDH11, CDKN2B, CELF2, CEMIP, CERCAM, CFD, CFH, CHN1, CHST11, CHSY3, CILP, CILP2, CLDN1, CLDN11, CLEC2B, CLIC3, CLMP, CNN1, CNRIP1, CNTN1, COL10A1, COL11A1, COL12A1, COL15A1, COL16A1, COL1A1, COL1A2, COL3A1, COL4A1, COL5A1, COL5A2, COL6A1, COL6A2, COL6A3, COL6A6, COL8A1, COL8A2, COLEC11, COLEC12, COMP, COPZ2, CPA3, CRISPLD2, CTHRC1, CTSK, CXCL12, CXCL14, CYP1B1, DAB2, DACT1, DCBLD1, DCN, DDIT4L, DDR2, DEPDC7, DIPK1A, DLC1, DLK1, DOCK11, DPYD, DPYSL3, DSE, DUSP1, ECM1, ECM2, EDIL3, EDNRA, EFEMP1, EGR2, EIF5A2, ELK3, ELL2, ELN, EMILIN1, ENPP1, EOGT, EPYC, ETV1, EVI2A, EVI2B, F13A1, FABP4, FAM20A, FAM20C, FAM241A, FAP, FAS, FBLN1, FBLN2, FBN1, FBXO32, FCGR2A, FCGR2B, FEZ1, FGF1, FGG, FIBIN, FILIP1L, FLRT2, FMO1, FMO2, FN1, FNDC1, FOS, FPR3, FRMD6, FSTL1, FYB1, FZD1, GADD45B, GALNT10, GAS1, GASK1B, GEM, GFPT2, GHR, GJA1, GJB2, GJC1, GLI3, GLIPR1, GLT8D2, GNB4, GNG2, GPC6, GPNMB, GPR34, GREM1, GRP, GUCY1A1, GXYLT2, GZMK, HAS2, HEG1, HEPH, HMCN1, HOPX, HOXA3, HOXA5, HSD17B6, HTRA1, ID3, IGF1, IGFBP4, IGFL2, IGL, IKBIP, IL7R, INHBA, IRAG1, ISLR, ISM1, ITGA11, ITGA5, ITGB2, ITGB6, ITGBL1, JAM2, JAM3, JCHAIN, KCNE4, KDELR3, KRT23, LACC1, LAMA4, LAMB1, LDB2, LDLRAD4, LGALS1, LHFPL6, LIMA1, LMOD1, LOX, LOXL1, LOXL2, LPAR1, LPAR3, LPL, LRRC15, LRRC17, LTBP2, LUM, LXN, LY96, MAF, MAFB, MAN1A1, MDFIC, MEDAG, MFAP2, MFAP4, MFAP5, MICAL2, MMP1, MMP11, MMP13, MMP2, MN1, MNDA, MOXD1, MRGPRF, MS4A4A, MS4A7, MSR1, MSRB3, MXRA5, MXRA8, MYLK, NALCN, NBL1, NDN, NEXN, NID1, NID2, NNMT, NOX4, NPNT, NRK, NT5E, NTM, NUAK1, OGN, OLFML1, OLFML2B, OLFML3, OLR1, OMD, OSR2, PALLD, PAPLN, PAPSS2, PCDH7, PCOLCE, PCSK5, PDE10A, PDE1A, PDGFD, PDGFRA, PDGFRB, PDGFRL, PDLIM2, PDLIM3, PDLIM5, PDPN, PDZRN3, PECAM1, PEG3, PHLDB2, PI15, PIEZO2, PLAT, PLAU, PLK2, PLN, PLOD2, PLPP1, PLPP4, PLPPR4, PLS3, PLXDC1, PLXNC1, PMEPA1, PMP22, PNMA2, POGLUT2, POSTN, PPP1R3C, PRICKLE1, PRKD1, PRKG1, PRRX1, PRSS23, PTGER3, PTGIS, PTPRC, PTPRD, PXDN, RAB31, RARRES1, RARRES2, RASGRF2, RASSF2, RBMS3, RCAN1, RCAN2, RCN3, RFLNB, RGCC, RGS1, RGS16, RGS2, RGS4, RHOBTB3, RSPO3, RUNX1, RUNX1T1, RUNX2, S100A2, SAMSN1, SCG2, SCUBE2, SDC2, SEMA3C, SERPINE1, SERPINF1, SFRP1, SFRP2, SFRP4, SGMS2, SHISA2, SLC12A8, SLC2A3, SLC35D3, SLIT2, SMIM3, SMOC2, SMPDL3A, SNAI2, SPARC, SPHK1, SPOCK1, SPON2, SRPX, SRPX2, ST6GAL2, ST6GALNAC5, STEAP4, SUGCT, SULF1, SULF2, SVEP1, SYTL2, TAGLN, TANC2, TCEAL7, TDO2, TFPI, TGFB1I1, TGFBI, TGM2, THBS1, THBS2, THY1, TIMP2, TIMP3, TMEM158, TMEM176B, TMEM200A, TMEM45A, TMEM47, TNC, TNFAIP6, TNFSF4, TPBG, TPM1, TPM2, TSPAN8, TUBB2A, TUBB6, TWIST1, VCAM1, VCAN, VDR, VGLL3, VSIG4, WIPF1, XYLT1, ZCCHC24, ZEB1, ZEB2, ZFHX4, ZFPM2, ZNF521

Column: pone.0018064.s015.xls-C2_signature_genes-geneSymbol
Caption: HMGA2 and other oncofetal proteins in a large proportion of C5 tumours (Figure 4, **Table S9**)  (XLS)  Click here for additional data file
Genes (143): ADAMDEC1, ADGRG2, AIM2, APOBEC3G, APOL3, APOL6, ARHGAP15, ARHGAP30, BCL2A1, BIRC3, C1QA, C1QB, C1QC, CALHM6, CARD16, CASP1, CCL18, CCL4, CCL5, CCL8, CCR1, CCR2, CD163, CD2, CD37, CD38, CD48, CD52, CD53, CD74, CD86, CD8A, CHI3L1, CLDN10, COL11A1, COMP, CORO1A, COXFA4L3, CP, CRISPLD1, CSF2RB, CTSS, CXCL10, CXCL11, CXCL13, CXCL17, CXCL9, CYBB, CYTIP, DOCK2, DOCK8, DPYD, EFS, EVI2A, EVI2B, EYA4, FBN2, FCER1G, FCGR2B, FGL2, FPR3, FYB1, GBP1, GBP2, GBP4, GBP5, GIMAP2, GIMAP4, GIMAP6, GPR65, GZMA, GZMB, GZMK, HCLS1, HLA-DMA, HLA-DPA1, HLA-DPB1, HLA-DQB1, HLA-DRA, HLA-DRB4, HMGA2, HOXD1, HTR3A, IDO1, IFI30, IGL, IL10RA, IL15, IL2RG, IL7R, ITGB2, JCHAIN, KMO, LAPTM5, LCK, LCN2, LCP2, LILRB4, LY96, LYZ, MFAP2, MFAP5, MMP12, MMP9, MNDA, MPEG1, MS4A4A, NCF2, NCOR2, NKG7, PCK1, PDZK1IP1, PLAAT4, PNMA2, POU2AF1, PPP1R1B, PSMB9, PTPRC, RAC2, RNASE6, SAMSN1, SDC2, SERPINA1, SHISA2, SLAMF7, SOX11, SPOCK1, SRGN, ST6GAL2, STXBP6, TAP1, TENT5C, TFEC, TLR8, TMSB15A, TNFRSF17, TNFSF13B, TRAF3IP3, TUBB2B, TYROBP, VTCN1, ZNF423, ZNF521

Column: pone.0018064.s015.xls-C4_signature_genes-geneSymbol
Caption: HMGA2 and other oncofetal proteins in a large proportion of C5 tumours (Figure 4, **Table S9**)  (XLS)  Click here for additional data file
Genes (363): ABCA8, ACKR3, ACTA2, ACTG2, ADAM12, ADAMDEC1, ADAMTS12, ADAMTS9, ADGRL4, ADH1B, ADIPOQ, ADIRF, AEBP1, AKAP19, ALDH1A1, ALDH1A3, ALPK2, ANGPTL2, ANTXR1, ANTXR2, AOC3, APOE, AQP1, ASPN, ATP6V1B1, ATP8B2, BASP1, BCHE, BCL11B, BGN, C1QTNF3, C5AR1, CALD1, CCDC80, CCDC88A, CCL11, CCN1, CCN2, CCN4, CCND2, CCR2, CD163, CD2, CD36, CD52, CD8A, CDH11, CDH2, CEACAM6, CHN1, CHST11, CILP, CILP2, CLDN11, CLEC2B, CNRIP1, COL10A1, COL11A1, COL12A1, COL15A1, COL1A1, COL1A2, COL3A1, COL4A1, COL4A2, COL5A1, COL5A2, COL6A1, COL6A2, COL6A3, COL6A6, COL8A1, COL8A2, COLEC11, COLEC12, COMP, CRACD, CRISPLD1, CRISPLD2, CSF2RB, CSRP2, CTHRC1, CTSK, CXCL12, CXCL13, CXCL14, CXCL17, CXCL9, CYP1B1, CYP4B1, CYTIP, CYYR1, DAB2, DACH1, DACT1, DAPL1, DCHS1, DCN, DDR2, DIPK1A, DOCK11, DSE, DST, ECM1, ECM2, EDIL3, EDNRA, EFEMP1, EGR2, EHF, ELL2, EMCN, EMILIN1, EMP3, EPYC, ETV1, EVI2A, EVI2B, EYA4, F13A1, F2R, FABP4, FAM20A, FAM241A, FAM3B, FAP, FBLN1, FBLN2, FBN1, FBN2, FIBIN, FIGN, FILIP1L, FKBP7, FLI1, FLRT2, FMO1, FN1, FNDC1, FPR3, FRAS1, FRMD6, FSCN1, FSTL1, FXYD3, FYB1, FZD1, FZD2, FZD7, GASK1B, GEM, GFPT2, GIMAP6, GIMAP7, GJA1, GJB2, GJC1, GLIPR1, GLT8D2, GNG2, GPC6, GPNMB, GPR176, GREM1, GUCY1A1, GZMA, GZMK, HEPH, HMCN1, HMGA2, HOPX, HOXA3, HOXA5, HSD17B6, HTR2B, ID3, IGF1, IGFBP4, IGFBP5, IGL, IKBIP, IL7R, INHBA, IRAG1, ISLR, ISM1, ITGBL1, JAM3, JCHAIN, LAMA1, LAMA4, LAMB1, LCK, LCN2, LDB2, LHFPL6, LIX1, LOX, LOXL1, LOXL2, LRRC15, LRRC17, LRRN1, LUM, LY96, LYZ, MAF, MAFB, MAN1A1, MARCKS, MFAP2, MFAP4, MFAP5, MLLT11, MMP11, MMP2, MN1, MNDA, MOXD1, MS4A4A, MSR1, MSRB3, MXRA5, MXRA8, NAP1L3, NAV1, NDN, NEDD9, NEXN, NID1, NID2, NLGN4X, NNMT, NOX4, NPNT, NT5E, NTM, NUAK1, OGN, OLFML1, OLFML2B, OLFML3, OMD, OSR2, PALLD, PAPLN, PAPSS2, PCOLCE, PCSK5, PDGFD, PDGFRA, PDGFRB, PDGFRL, PDLIM3, PDPN, PDZK1IP1, PDZRN3, PECAM1, PEG3, PHLDB2, PIEZO2, PLAU, PLN, PLPP4, PLPPR4, PLXNC1, PMEPA1, PMP22, PNMA2, POSTN, POU2AF1, PRICKLE1, PRKD1, PRKG1, PRRX1, PTGER3, PTGER4, PTGIS, PTPRC, PTPRD, RAB31, RARRES2, RASSF4, RCAN2, RFLNB, RGS2, RGS4, RHOBTB3, RSPO3, RUNX1T1, RUNX2, SAMSN1, SCG2, SCGB1D2, SCGB2A1, SELENOM, SERPINE1, SERPINF1, SFRP2, SFRP4, SHISA2, SLAMF7, SLC2A3, SLIT2, SMOC2, SMPDL3A, SNAI2, SNX10, SOX11, SPARC, SPOCK1, SPON2, SRPX, SRPX2, ST6GAL2, ST8SIA4, SUGCT, SULF1, SULF2, SVEP1, SYBU, SYNE1, SYTL2, TAGLN, TCEAL7, TDO2, TFPI, TGFB1I1, TGFBI, THBS1, THBS2, TIMP2, TIMP3, TLR8, TMC5, TMEM119, TMEM158, TMEM176B, TMEM200A, TMEM45A, TMEM47, TMSB15A, TNC, TNFAIP6, TNFSF4, TOX, TRAF3IP3, TSPAN8, TUBA1A, TUBB2A, TWIST1, VCAM1, VCAN, VGLL1, VGLL3, VIM, WIPF1, XYLT1, ZCCHC24, ZEB1, ZEB2, ZFHX4, ZNF521

Column: pone.0018064.s015.xls-C5_signature_genes-geneSymbol
Caption: HMGA2 and other oncofetal proteins in a large proportion of C5 tumours (Figure 4, **Table S9**)  (XLS)  Click here for additional data file
Genes (815): ABCG1, ACP5, ACSL1, ACSL5, ACTA2, ACVR2B, ADAM12, ADAMDEC1, ADAMTS12, ADAMTS3, ADAMTS9, ADAP2, ADH1B, ADIRF, ADORA3, AHNAK2, AHR, AIF1, AKAP19, ALCAM, ALDH1A3, ALDH3B2, ALOX5, ALOX5AP, AMN1, ANKRD45, ANPEP, ANXA1, AOAH, APBB1IP, APOBEC3G, APOL1, APOL2, APOL3, APOL6, ARHGAP15, ARHGAP18, ARHGAP30, ARHGAP45, ARHGAP9, ARHGDIB, ARHGEF6, ARNT2, ARPC1B, ASPN, ASRGL1, ASTN1, ATP10A, ATP11A, ATP1A2, B2M, BACE2, BAMBI, BBOX1, BCL2A1, BCL3, BEND5, BEX1, BHLHE40, BIK, BIRC3, BMP7, BST2, BTN3A2, C19orf33, C1QA, C1QB, C1QC, C1R, C1S, C1orf116, C1orf162, C1orf226, C2, C3, C3AR1, C5AR1, CA12, CACNA2D2, CALHM6, CAPN6, CAPSL, CARD16, CARD6, CASP1, CASP4, CAV2, CBR3, CBX2, CCDC181, CCDC77, CCDC80, CCL11, CCL2, CCL20, CCL4, CCL5, CCL8, CCNA1, CCND2, CCR1, CCR2, CCR5, CD109, CD14, CD163, CD2, CD300A, CD36, CD37, CD38, CD3D, CD44, CD48, CD52, CD53, CD69, CD74, CD84, CD86, CD8A, CDCP1, CDH11, CDH18, CDH2, CDH3, CDKN2A, CDKN2B, CDKN2C, CDO1, CEACAM1, CEBPD, CELF2, CENPV, CFAP126, CFAP91, CFD, CFH, CHI3L1, CIITA, CILP, CLDN10, CLEC2B, CLEC5A, CLEC7A, CLIC2, CLUL1, CMPK2, CNKSR3, COBLL1, COL10A1, COL12A1, COL2A1, COL4A5, COL4A6, COL6A3, COL6A6, COL9A2, COL9A3, COLEC11, COLEC12, CORO1A, COXFA4L3, CP, CPM, CRIP1, CRISPLD1, CRISPLD2, CRYAB, CSF1R, CSF2RB, CST7, CSTA, CTSK, CTSS, CUX2, CX3CR1, CXCL1, CXCL10, CXCL11, CXCL12, CXCL13, CXCL14, CXCL16, CXCL17, CXCL2, CXCL8, CXCL9, CYB5R4, CYBA, CYBB, CYP1B1, CYP2C8, CYP4B1, CYTIP, CYTL1, DAB2, DACH1, DCN, DDIT4L, DDX25, DDX60, DDX60L, DEFB1, DENND5B, DEPP1, DEPTOR, DHCR24, DNAI7, DNAJC15, DNALI1, DNMT3A, DOCK10, DOCK11, DOCK2, DOCK8, DOK3, DOK5, DPP10, DPYD, DRAM1, DTNA, DTX3L, DUSP10, ECM2, ECRG4, EDN3, EDNRA, EFEMP1, EFNA4, EFNB3, EFS, EHF, ELF3, ELL2, EMB, EMP3, EMX2, EPAS1, EPB41L3, EPSTI1, EPYC, ETS1, EVA1C, EVI2A, EVI2B, EYA2, EYA4, F13A1, FABP4, FAM117B, FAM161A, FAM169A, FAM20A, FAM241A, FAM3B, FAP, FAS, FBN2, FBN3, FBP1, FBXO32, FBXO6, FCER1G, FCGR2A, FCGR2B, FCGR2C, FERMT3, FGFR1, FGG, FGL2, FIGN, FKBP1B, FKBP5, FLI1, FLRT3, FMO1, FMO2, FN1, FNDC1, FOXQ1, FPR1, FPR3, FRAS1, FREM2, FRMD4B, FXYD3, FXYD6, FYB1, FZD10, FZD2, FZD3, FZD5, G0S2, GABRE, GADD45B, GAS1, GBP1, GBP2, GBP3, GBP4, GBP5, GDF11, GIMAP2, GIMAP4, GIMAP6, GIMAP7, GIMAP8, GJA1, GJB2, GLIPR1, GMFG, GNB4, GNG2, GNLY, GPC3, GPNMB, GPR183, GPR34, GPR65, GPR84, GPX3, GREM1, GSAP, GUCY1A1, GYG1, GZMA, GZMB, GZMK, HAVCR2, HCK, HCLS1, HLA-A, HLA-B, HLA-C, HLA-DMA, HLA-DOA, HLA-DOB, HLA-DPA1, HLA-DPB1, HLA-DQA1, HLA-DQB1, HLA-DRA, HLA-DRB4, HLA-E, HLA-F, HLA-G, HMGA2, HMOX1, HNMT, HOXD1, HPSE, HRH1, HSPA6, HTATIP2, HTR3A, ICAM1, ICAM3, IDO1, IFI16, IFI27, IFI30, IFI35, IFI44, IFI44L, IFIH1, IFIT1, IFIT2, IFIT3, IFITM1, IFT81, IGF1R, IGF2BP2, IGL, IGSF6, IGSF9, IL10RA, IL11RA, IL15, IL15RA, IL17RD, IL18, IL18BP, IL1RN, IL2RB, IL2RG, IL32, IL4R, IL7R, INHBA, INPP5D, IQGAP1, IRF1, IRF7, IRF8, IRX3, ISG15, ISG20, ISM1, ITGA4, ITGAM, ITGB2, ITGB4, ITGB6, ITM2C, JAZF1, JCHAIN, KAT2B, KCNMA1, KCNN3, KCTD12, KDELR3, KIAA0930, KIF1A, KIF5C, KLHL23, KLHL6, KLK10, KLK11, KLK7, KLK8, KLRK1, KMO, KRT23, KRT7, LACC1, LAIR1, LAMA1, LAMA3, LAMA4, LAMP2, LAMP3, LAP3, LAPTM5, LAT2, LCN2, LCP1, LCP2, LDLR, LDLRAD4, LGALS1, LGALS3, LGALS9, LGR5, LGSN, LHX1, LILRB4, LIN28B, LIPA, LMO3, LOX, LPAR6, LPXN, LRATD1, LRP4, LRP6, LRRC15, LRRN1, LUM, LXN, LY75, LY86, LY96, LYN, LYNX1, LYSMD2, LYZ, MAF, MAFB, MAFF, MAN1A1, MAP2, MCUB, MDFIC, MEF2C, MEIS2, MEST, MEX3A, MFAP2, MFSD1, MGLL, MGP, MICAL2, MICALL2, MLKL, MLLT11, MMP11, MMP7, MMP9, MNDA, MPEG1, MPP1, MS4A4A, MS4A6A, MS4A7, MSLN, MSR1, MSX1, MT1E, MT1G, MT1H, MT1HL1, MT1M, MT1X, MT2A, MUC1, MUC16, MVP, MX1, MYCN, MYD88, MYO1F, MYO5A, NAAA, NANOS1, NBL1, NCAM1, NCEH1, NCF2, NCF4, NCKAP1L, NCOR2, NDRG1, NEDD9, NELL1, NETO2, NFKBIZ, NIBAN1, NINL, NIPAL2, NKG7, NLRC5, NLRP1, NMRK1, NNMT, NOVA1, NOX4, NPAS2, NPL, NR3C1, NREP, NT5E, NTF3, NTM, NTN4, NUPR1, OAS1, OAS2, OAS3, OGFRL1, OLFML2B, OLR1, OSBPL3, OSMR, PAG1, PAPSS2, PARP14, PARP9, PAX2, PCDHB2, PCP4, PDE4B, PDLIM3, PDZK1IP1, PECAM1, PEG3, PGM5, PHC1, PHLDA2, PI3, PIEZO1, PIK3AP1, PKHD1L1, PKIA, PKIB, PLAAT4, PLAC8, PLAU, PLCB4, PLEKHG4B, PLPP4, PLSCR1, PLSCR4, PLXNC1, PNMA8A, POSTN, POU2AF1, PRKAA2, PROM2, PRRG4, PRRX1, PRTFDC1, PRTG, PSMB10, PSMB8, PSMB9, PSME2, PTGDS, PTGER2, PTPN22, PTPRC, PTPRE, PWWP3B, PYCARD, QPCT, RAB25, RAB27A, RAB27B, RAB31, RAC2, RARRES1, RASGEF1A, RASGRP1, RASSF2, RASSF4, RASSF5, RCAN1, RCSD1, RFTN1, RGCC, RGS1, RGS4, RHOBTB1, RNASE6, RNF213, RNFT2, RSAD2, RTP4, RUNX1, RUNX2, RUNX3, S100A1, S100A2, S100A6, S100A8, S100A9, SALL1, SALL2, SAMD9, SAMD9L, SAMSN1, SASH3, SAT1, SBK1, SCARA3, SCG5, SCGB2A1, SCO2, SCUBE3, SECTM1, SELL, SELPLG, SEMA6A, SERPINA1, SERPINA3, SERPINB1, SERPINB5, SERPINB9, SERPINF1, SFRP2, SFRP4, SGK1, SGMS2, SGPP1, SH2B3, SINHCAF, SIRPA, SIX1, SKAP2, SLA, SLAMF7, SLAMF8, SLC12A8, SLC15A3, SLC31A2, SLC34A2, SLC40A1, SLC41A2, SLC46A3, SLC4A11, SLC66A3, SLC6A13, SLC6A16, SLC7A7, SLCO2B1, SLPI, SMCO4, SMOC2, SMPDL3A, SNAI2, SNX10, SOBP, SOD2, SOX11, SP100, SP140L, SPATA17, SPP1, SPRY2, SQOR, SRD5A3, SRGN, SRSF12, SST, ST3GAL1, ST3GAL6, ST6GALNAC1, ST6GALNAC3, ST6GALNAC5, ST8SIA2, ST8SIA4, STEAP1, STEAP2, STEAP3, STEAP4, STK17B, STOM, STXBP6, SULF1, SULT1C4, SUSD2, SUSD6, SV2C, SYBU, SYT11, TACC1, TAP1, TAP2, TAPBP, TCEAL2, TCF7L1, TCIRG1, TDO2, TET1, TFAP2C, TFEC, TFPI2, TGFB1, TGFBI, TGM2, THBS1, THBS2, TICAM2, TLR1, TLR2, TLR3, TLR8, TM4SF1, TM6SF1, TMC5, TMEFF1, TMEM108, TMEM140, TMEM158, TMEM176B, TMEM178A, TMEM200A, TMEM98, TMOD1, TMPRSS4, TMSB15A, TMSB15B, TNFAIP2, TNFAIP3, TNFAIP6, TNFAIP8, TNFRSF17, TNFRSF1B, TNFSF10, TNFSF13B, TNNI1, TOX, TPST2, TRAF3IP3, TREM2, TRIM14, TRIM22, TRIM29, TRO, TRPS1, TSPAN12, TSPAN8, TUBB2B, TYMP, TYROBP, UBA7, UBE2L6, UCHL1, UPP1, USP44, VANGL2, VAV1, VAV3, VCAM1, VDR, VGLL3, VMP1, VNN1, VSIG4, VSIR, VTCN1, WASF1, WIPF1, WIPF3, WLS, WNK3, XAF1, ZBED2, ZEB2, ZFP42, ZIC1, ZNF423, ZNF605, ZNF711, ZNF850
